Paper: PMC13797189
Source: Rummagene, which extracts columns of genes from supplementary tables. Genes are given as human symbols even where the study used another organism, and not in the table's order.

Column: ANDR-15-0-s002.xlsx-A_-_Transcriptome-Upregulated
Genes (33): ADAMTS19, ADAMTS9, ADD2, AFF3, ATP8A1, CACNB2, CCN2, CHST11, EVX1, FGF4, GALNT16, HDAC9, IGF1, IRAG1, IRS4, KCNIP4, KIF5C, LRRC4, NMU, NPIPA9, NRXN1, PALM3, PDK4, PRAME, SHISA9, SPRY4, SUSD5, SV2C, TAC3, TENM4, TKTL1, TLL1, UTP14C

Column: ANDR-15-0-s002.xlsx-A_-_Transcriptome-Unnamed_3
Genes (306): ABCA7, ABCB1, ABTB1, ACP3, ACP5, ACSF2, ACSS2, ADAMTSL4, ADGRA2, ADGRG3, AFF2, AGO4, AGRN, AHNAK, ALDOC, ANXA6, APOD, APOL4, ARHGAP4, ASMTL, ATP6V1B1, B4GALNT3, BCAM, BMP4, BNIPL, BST2, BTBD2, CAMSAP3, CAPG, CAPN12, CAPN5, CAPN6, CAPS, CASP14, CBLC, CCDC183, CCDC8, CD53, CD99, CD99L2, CDA, CDK18, CELSR1, CERCAM, CERS4, CFD, CHLSN, CHPF, CHST2, CLEC11A, CLIC3, COL4A2, COL6A3, COL9A3, COMMD6, CPAMD8, CPS1, CPZ, CRELD1, CROCC, CST3, CTSB, DBNDD1, DBP, DDAH2, DEF6, DENND2A, DNAJC4, DNASE2, DRAM2, DYNC1H1, ECHDC2, EGFL7, EGR1, EML2, EPPK1, EPS8L2, ERCC5, ESPN, EVA1B, EVI5L, EVL, EVPL, FABP7, FBXL16, FBXW4, FHIT, FKBP8, FN1, FOLR1, FOS, FOSB, FRAS1, FREM2, FSTL3, FZD7, GAGE12G, GALK1, GAS6, GCA, GDPD2, GJA5, GPR146, GRAMD1A, GRAMD4, GRM4, GSN, GSTA4, GUK1, H6PD, HABP4, HBE1, HEPH, HEPHL1, HES2, HIBADH, HMG20B, HSPG2, ICAM4, IDH2, IFI6, IFITM1, IFNB1, IL17RE, INSR, ISG15, ISM2, ISY1-RAB43, JAK3, JPH2, KCNMB4, KHDC1L, KLF2, KLK6, KLK8, KMT5C, LAMA5, LCNL1, LDHD, LDLRAD2, LGALS1, LMF1, LMTK3, LOXL2, LPCAT4, LRFN1, LRP1, LRP5, LY6G6C, LYPD2, LZTS2, MACF1, MACROD1, MFAP5, MGMT, MKNK2, MMP14, MMP23B, MNMIP1, MPC2, MPST, MSLN, MT-CO3, MT-CYB, MUC1, MUC16, MVP, MYADM, MYL9, MYO18A, MZT2B, NBDY, NBEAL2, NBPF14, NBPF20, NEBL, NECTIN4, NENF, NEURL1, NGEF, NINJ1, NIPSNAP1, NOP53, NOTCH2NLA, NUCB1, OAZ2, OBSL1, OCEL1, OGDHL, OPN3, OPRL1, OPTN, P4HA1, PACS1, PACS2, PAGE4, PBXIP1, PCCA, PDZD7, PGLS, PHYHD1, PINK1, PLA2G6, PLAC8, PLCB2, PLEC, PLEKHH1, PLEKHH3, PNCK, POLD4, POLR3GL, PPDPF, PRAME, PRSS27, PRSS8, PRX, PRXL2A, PTGDS, PTOV1, PWWP2B, R3HDM4, RAB25, RASGEF1A, RGL3, RGPD1, RNASET2, RNF128, RNF213, RNPEPL1, RPL13A, RPS25, RRAS, RTN2, S100A4, SAT1, SCNN1A, SCRN2, SDHAF4, SDK1, SEMA4G, SERPINF1, SFTPD, SFXN3, SGSM2, SH3PXD2A, SLC1A6, SLC25A29, SLC25A6, SLC26A11, SLC39A10, SLC39A11, SLC67A1, SLC6A8, SMIM1, SMOC2, SMTNL2, SPAG4, SPDYC, SPTBN2, SSBP4, ST14, ST6GALNAC2, ST6GALNAC6, STAP2, STYXL2, SYNE2, SYTL1, TAPBP, TCEA2, TDRD12, TIMP3, TIPE1, TJP3, TLE6, TM7SF2, TMC4, TMC6, TMEM120A, TMEM139, TMEM141, TMEM187, TMEM256, TMEM44, TMEM9, TMT1A, TNFSF10, TNNI3, TNNT1, TNNT2, TNNT3, TRAPPC6A, TSC22D4, TSPAN13, TTYH1, UNC13D, UPK3BL1, VASN, VAX2, VWA1, WNT11, XG, XYLT2, ZC3H6, ZIC2, ZNF516, ZNF581

Column: ANDR-15-0-s002.xlsx-A_-_Transcriptome-Downregulated
Genes (169): ABCG2, ADAMTS18, ADGRG1, ADGRG6, ADGRL3, AFAP1L2, AHDC1, ALPK2, AMOT, ANXA1, ANXA8, ARHGAP40, ARL4C, ART5, ATP2B1, BCAT1, BHLHE40, BMP4, C1orf21, CADM1, CAPN6, CCBE1, CCKBR, CCN4, CD24, CDH10, CDKN1A, CEBPA, CGA, CLDN4, CLDN6, CLMP, COBLL1, COL3A1, COL5A1, COL5A2, CRABP2, CRYBG2, CSF1R, CTHRC1, CYP19A1, CYRIA, DBNDD2, DCAF6, DLX3, DNMT3B, DSC3, DUSP5, EMP2, EPAS1, EPB41L4B, ERVFRD-1, FADS2, FAM89A, FBLN1, FERMT1, FNIP2, FOXO4, GABRP, GATA2, GATA3, GATA6, GCM1, GDF6, GDF7, GGT1, GGTLC3, GNB4, GRAMD2A, GREB1L, GREM2, GUCY1A1, HAVCR1, HEBP1, HMOX1, HSD3B1, HSPB8, HTR1E, IGFBP2, IGFBP3, IL36RN, ISYNA1, KANK4, KRT19, LCP1, LGALS16, LIPG, LOXL2, LRP2, LRRN4, MACIR, MARCO, MBNL2, MBNL3, MEIS1, MEIS2, MPP1, MPP7, MPZL1, MRGPRX1, MUC15, MXD1, MXRA8, MYO5B, MYSM1, NID1, NID2, NKAIN4, NKX3-1, NR2F2, NRIP1, NRP1, NRP2, NTRK2, NYNRIN, OLR1, OPN3, OVOL1, P2RY6, PALM2AKAP2, PAQR8, PEG3, PGCKA1, PGF, PHLDB2, PHYHIP, PKDCC, PKP2, PLXDC2, PPP3CA, PRAG1, PRR5-ARHGAP8, PTN, RAB11FIP4, RASGRP1, RASSF8, RGL1, S100A11, SACK1B, SDK1, SESN3, SFN, SFRP1, SH3BP5, SIAH2, SLC1A3, SLC40A1, SLC7A2, SLC8A1, SMARCA2, SP6, SPTLC3, SRC, STS, SYNPO, TCEAL9, TLE4, TMEM52B, TNFAIP3, TP63, TPD52L1, TREM1, TRIB1, VGLL1, VLDLR, VTCN1, WLS, WNT6, ZNF385A

Column: ANDR-15-0-s002.xlsx-A_-_Transcriptome-Unnamed_6
Genes (13): ABCG2, CBR1, CDKN1A, CLDN6, CR1L, GDF15, PEDS1-UBE2V1, SPESP1, SYCP3, TNFRSF10B, TXNIP, VPS37B, ZNF98

Column: ANDR-15-0-s002.xlsx-A_-_Transcriptome-Unnamed_8
Genes (87): ABHD6, ACKR3, ASCL2, ATF3, ATG9B, ATP8B2, BRPF3, CCDC174, CCNYL1, CDH18, CDYL2, CGA, CHORDC1, CLDN6, CLSPN, CRYBA2, CRYBG1, CSRNP2, CYP19A1, DDIT4, DDX21, DPF3, DUSP5, ENC1, EPB41L3, EPB41L4B, ERRFI1, ERVFRD-1, ETF1, FNIP2, FOXI3, FST, GCLM, GINS3, GREM2, GRHL3, GTF2A1, GTF2H2, GTF2H2C, HMMR, HMOX1, HSPH1, ID2, IFRD1, KLHL5, KLRG2, KRABD2, KRT7, LACTB2, MT1X, MT2A, MTHFD2, MXD1, MYEOV, NCMAP, PIGW, PITX1, PLEKHA6, PMAIP1, POLR3G, PPID, PRIM1, PSAT1, RMI1, RP2, SEC11C, SH2B3, SLC1A3, SLC20A1, SLC39A14, SLC6A19, SLC7A11, SMAD3, SMPDL3B, SPDL1, SRCAP, TEX261, TMPO, UHRF1, USP15, UTP14C, UTP15, VEGFA, WARS1, WIPF1, ZNF468, ZNF492

Column: ANDR-15-0-s002.xlsx-B_-_Proteome-Upregulated
Genes (6): KIAA1671, PEX1, PPP2R3B, SMAD7, TENM4, URI1

Column: ANDR-15-0-s002.xlsx-B_-_Proteome-Unnamed_6
Genes (6): CLDN6, LEFTY2, PEDS1, TPBG, WNT5B, ZNF148

Column: ANDR-15-0-s002.xlsx-B_-_Proteome-Unnamed_8
Genes (13): ACP6, CLDN6, FBXO42, FOXP4, LCMT1, NCDN, PALM2AKAP2, PTPRZ1, SPATS2, TMEM177, TTC7A, TUBB4A, ZBTB35
